Gene lists read by software from the paper's tables and supplementary files (Rummagene). Names were converted to human gene symbols, whatever the organism studied; row order is not kept.

Genes (11): CD22, IKZF1, IKZF3, IRF4, PAX5, POU2F1, RELB, RUNX3, SPI1, SPIB, STAT3
Column: mmc1.pdf-8-Antigen

Genes (1706): AAR2, AATF, ABCD3, ABCE1, ABCF1, ABCF2, ABHD12, ABI1, ABT1, ACAD9, ACAT1, ACIN1, ACTA1, ACTB, ACTBL2, ACTG1, ACTL6A, ACTR1A, ACTR2, ACTR3, ADAM10, ADAR, ADNP, AFG3L2, AGAP3, AGK, AGO1, AGTPBP1, AHCTF1, AIFM1, AKAP13, AKAP17A, AKAP8, ALDH18A1, ALDH3A2, ALDOA, ALDOC, ALKBH5, ALYREF, AMPD2, AMPD3, ANAPC2, ANAPC5, ANAPC7, ANKRD11, ANKRD12, ANXA2, AP1B1, AP2A1, AP2B1, AP3D1, APEX1, APMAP, APOBEC3C, APOO, APOOL, AQR, ARAP1, ARF1, ARG1, ARGLU1, ARHGAP15, ARHGAP17, ARHGAP19, ARHGAP45, ARHGEF1, ARHGEF2, ARHGEF7, ARID1A, ARID3A, ARL6IP1, ARL6IP4, ARL6IP5, ARPC1B, ARPC2, ARPC4, ARRB2, ASPH, ATAD2, ATAD2B, ATAD3A, ATAD3B, ATAD5, ATF1, ATM, ATP1A1, ATP1B3, ATP5F1A, ATP5F1B, ATP5F1C, ATP5F1D, ATP5MF, ATP5MG, ATP5MK, ATP5PB, ATP5PD, ATP5PO, ATP6V0D1, ATRX, AURKA, AURKB, AZGP1, B3GAT3, B4GALT1, BAIAP2L1, BANF1, BARD1, BAZ1A, BAZ1B, BCAP31, BCAS2, BCLAF1, BDH1, BEND3, BIRC5, BMP2K, BMS1, BOD1L1, BOP1, BPTF, BRCA1, BRD2, BRD3, BRD4, BRD7, BRI3BP, BRIX1, BRPF1, BSG, BST2, BTAF1, BTF3, BTK, BUB3, BUD31, BYSL, BZW1, BZW2, C11orf98, C1orf35, C2CD4C, C2CD5, C3orf38, CAAP1, CACNA1A, CACTIN, CALM3, CALML5, CAMSAP1, CAND1, CANX, CAPRIN1, CAPZA1, CAPZA2, CAPZB, CASP8AP2, CAT, CBFB, CBX3, CBX4, CBX5, CCAR1, CCDC47, CCDC59, CCDC86, CCNB1, CCNT1, CCT2, CCT3, CCT4, CCT5, CCT6A, CCT8, CD22, CD33, CD48, CD59, CD70, CD72, CD74, CD81, CDC23, CDC27, CDC40, CDC42, CDC5L, CDC73, CDCA2, CDCA5, CDCA8, CDK1, CDK11B, CDK12, CDK5, CDYL, CEBPZ, CELF1, CELF2, CENPC, CENPI, CENPQ, CENPU, CENPV, CEP170, CETN2, CFAP20, CFL1, CGAS, CGGBP1, CHAF1A, CHAF1B, CHAMP1, CHCHD3, CHD1, CHD1L, CHD2, CHD3, CHD4, CHD8, CHERP, CHLSN, CHTOP, CIRBP, CISD2, CKAP2, CKAP4, CKAP5, CLASP1, CLASP2, CLINT1, CLK1, CLK3, CLK4, CLPB, CLTC, CMAS, CMSS1, CNOT1, CNOT10, CNOT11, CNOT7, CNP, COIL, COPB1, COPG1, COPZ1, COQ8A, COX4I1, COX5A, COX5B, COX7A2, COXFA4, CPSF2, CPSF6, CPSF7, CR2, CREB1, CREB5, CRNKL1, CSE1L, CSK, CSNK1A1, CSNK1D, CSNK1E, CSNK2A1, CSNK2A2, CSNK2B, CSTA, CSTF2, CSTF3, CTCF, CTR9, CUL3, CUL4A, CUTC, CUX1, CWC22, CWC25, CYB5R1, CYBB, CYC1, CYFIP2, DAD1, DAXX, DAZAP1, DBT, DCAF13, DCD, DDB1, DDB2, DDOST, DDRGK1, DDX1, DDX10, DDX17, DDX18, DDX21, DDX23, DDX24, DDX27, DDX31, DDX39A, DDX39B, DDX3X, DDX41, DDX42, DDX46, DDX47, DDX49, DDX5, DDX50, DDX51, DDX52, DDX54, DDX56, DDX6, DECR1, DEK, DENND2D, DEPDC1B, DHRS2, DHX15, DHX16, DHX30, DHX33, DHX36, DHX38, DHX8, DHX9, DIDO1, DKC1, DLGAP5, DLST, DMAP1, DNAAF10, DNAAF5, DNAJA1, DNAJA2, DNAJA3, DNAJB1, DNAJB11, DNAJB6, DNAJC11, DNAJC19, DNAJC21, DNAJC9, DNM1L, DNM2, DNMBP, DNMT1, DNTTIP1, DNTTIP2, DOCK10, DOCK2, DPF2, DPM1, DRAP1, DRG1, DSC1, DSG1, DSP, DTX3L, DYNC1H1, DYNC1I2, DYNC1LI1, EBNA1BP2, ECPAS, EDC3, EDC4, EED, EEF1A1, EEF1A2, EEF1B2, EEF1D, EEF1G, EEF2, EEFSEC, EFTUD2, EGR1, EHD1, EHD4, EHMT1, EHMT2, EIF1AX, EIF2A, EIF2AK2, EIF2S1, EIF2S2, EIF2S3, EIF3A, EIF3B, EIF3C, EIF3D, EIF3E, EIF3F, EIF3G, EIF4A1, EIF4A3, EIF4G1, EIF5, EIF5B, EIF6, ELAVL1, ELF1, ELMO1, ELOA, ELOB, ELOC, EMC1, EMC2, EMC3, EMC4, EMC7, EMC8, EMD, EMG1, EPB41L2, EPB41L5, EPRS1, ERCC3, ERGIC1, ERH, ERI1, ERLIN2, ESCO1, ESCO2, ESF1, ESYT1, ETV6, EWSR1, EXOC1, EXOC2, EXOC3, EXOC4, EXOC6, EXOC7, EXOG, EXOSC1, EXOSC10, EXOSC2, EXOSC3, EXOSC4, EXOSC5, EXOSC6, EXOSC7, EXOSC8, EXOSC9, EZH2, EZR, F11R, FAF2, FAM111A, FAM133B, FAM162A, FAM3C, FAM76B, FANCD2, FANCI, FARSA, FARSB, FAS, FASTKD4, FAU, FBL, FBLL1, FBXL6, FCF1, FDFT1, FEN1, FHOD1, FIBP, FIP1L1, FKBP11, FKBP8, FLOT1, FLOT2, FMNL2, FMR1, FOXJ3, FRG1, FRYL, FSAF1, FTSJ3, FUBP3, FUS, FXR1, FXR2, FYRD1, G3BP1, G3BP2, GALNT2, GAPDH, GAR1, GARS1, GAS7, GATA4, GATAD1, GATAD2A, GATAD2B, GCN1, GDAP1, GHDC, GKAP1, GLE1, GLG1, GLUD1, GLYR1, GMIP, GNAI2, GNAI3, GNB1, GNB4, GNL3, GOLPH3, GOSR2, GPATCH4, GRK2, GRK3, GRK6, GRWD1, GSTP1, GTF2B, GTF2E1, GTF2E2, GTF2F1, GTF2F2, GTF2H1, GTF2H3, GTF2H4, GTF2I, GTF3C1, GTF3C2, GTF3C3, GTF3C4, GTF3C5, GTPBP1, GTPBP4, GUF1, GZMB, H1-0, H1-10, H1-2, H1-3, H1-4, H1-5, H2AC14, H2AC6, H2AZ2, HACL2, HADHA, HADHB, HAUS6, HBB, HBS1L, HCFC1, HDAC1, HDAC2, HDGFL2, HEATR1, HEATR3, HELLS, HIRIP3, HLA-A, HLA-B, HLA-DPA1, HLA-DQA1, HLA-DQA2, HLA-DQB1, HLA-DRA, HLA-DRB1, HLA-DRB3, HLTF, HMG20A, HMGA1, HMGB1, HMGB2, HMGB3, HMGXB4, HMMR, HMOX1, HMX3, HNRNPA0, HNRNPA1, HNRNPA2B1, HNRNPA3, HNRNPAB, HNRNPC, HNRNPD, HNRNPDL, HNRNPF, HNRNPH1, HNRNPH2, HNRNPH3, HNRNPK, HNRNPL, HNRNPM, HNRNPR, HNRNPU, HNRNPUL1, HNRNPUL2, HP1BP3, HS2ST1, HSD17B12, HSP90AA1, HSP90AB1, HSP90B1, HSPA5, HSPA6, HSPA8, HSPA9, HSPD1, HVCN1, IARS1, IDH3B, IFI16, IGF2BP1, IGF2BP3, IK, IKBIP, IKZF1, IKZF2, IKZF3, ILF2, ILF3, ILK, IMMT, IMP3, IMP4, INCENP, INO80E, INPP5D, INPPL1, INTS1, INTS10, INTS13, INTS14, INTS3, IPO4, IPO5, IPO7, IPPK, IQGAP1, IRAG2, IRF2, IRF4, IRF5, IRF8, IRS1, ISG20L2, ITGB2, JUNB, JUND, JUP, KAT7, KDM1A, KDM2A, KHDRBS1, KHSRP, KIAA2013, KIF11, KIF15, KIF18A, KIF20B, KIF22, KIF23, KIF2A, KIF2C, KIF4A, KIFC1, KIN, KLF12, KLHL7, KMT2A, KNOP1, KPNA2, KPNA6, KPNB1, KRAS, KRR1, KTN1, LACTB, LARP1, LARP4B, LAS1L, LBR, LCN1, LCP1, LEMD2, LEMD3, LETM1, LGALS9, LIG3, LIMS1, LIN28B, LLPH, LMAN2, LMAN2L, LMNA, LMNB1, LMNB2, LONP1, LPCAT1, LRPPRC, LRRC59, LRWD1, LTF, LUC7L, LUC7L2, LUC7L3, LYAR, LYZ, M6PR, MACROH2A1, MAD2L1, MAGOHB, MAK16, MAP1S, MAP4, MAP4K1, MAP4K4, MAP7D3, MAPRE2, MARS1, MATR3, MAZ, MBD1, MBD2, MBD3, MBNL1, MCAT, MCCC2, MCM2, MCM3, MCM3AP, MCM4, MCM5, MCM6, MCM7, MCU, MDC1, MDN1, MEAF6, MECP2, MED1, MED15, MED19, MED24, MED26, MEF2C, MEF2D, METAP2, METTL13, METTL17, MFAP1, MFGE8, MGAT1, MGME1, MICU1, MICU2, MIDEAS, MITD1, MKI67, MLEC, MLH1, MMGT1, MMS19, MNAT1, MNDA, MOB3A, MOGS, MORF4L1, MORF4L2, MPG, MPHOSPH10, MPHOSPH8, MRE11, MRGBP, MRPL40, MRPL46, MRPS23, MRPS27, MRTO4, MS4A1, MSH2, MSH6, MSI2, MSL1, MSN, MT-CO2, MTA1, MTA2, MTA3, MTCH1, MTCH2, MTDH, MTMR1, MTMR2, MTPAP, MTREX, MTX1, MTX2, MX1, MYBBP1A, MYEF2, MYH10, MYH14, MYH7, MYH9, MYL12A, MYL12B, MYL6, MYO18A, MYO1C, MYO1D, MYO1E, MYO1G, MYO9B, MZT2B, NAA15, NAA40, NACA, NACC1, NAIF1, NAMPT, NAP1L1, NAT10, NCAPD2, NCAPD3, NCAPG, NCAPG2, NCAPH, NCAPH2, NCBP1, NCBP3, NCKAP1L, NCLN, NCOA5, NCOR1, NCOR2, NDUFA10, NDUFA12, NDUFA13, NDUFA7, NDUFA8, NDUFA9, NDUFAB1, NDUFAF2, NDUFAF4, NDUFB10, NDUFB5, NDUFB9, NDUFS1, NDUFS2, NDUFS3, NDUFS5, NDUFS6, NDUFS7, NDUFS8, NDUFV1, NDUFV2, NEK6, NELFA, NELFB, NELFE, NFAT5, NFATC1, NFATC2, NFKB1, NFKB2, NGDN, NHP2, NIFK, NIP7, NIPBL, NIPSNAP1, NIPSNAP2, NLE1, NMNAT1, NMT1, NNT, NOB1, NOC2L, NOC3L, NOC4L, NOL10, NOL11, NOL12, NOL6, NOL7, NOL8, NOLC1, NOM1, NOMO1, NONO, NOP10, NOP14, NOP16, NOP2, NOP53, NOP56, NOP58, NOP9, NPM1, NRM, NSA2, NSD2, NSD3, NSMCE1, NSMCE2, NSMCE3, NSMCE4A, NSRP1, NSUN5, NT5E, NTHL1, NUCLEOLIN, NUDT21, NUFIP2, NUGGC, NUMA1, NUP107, NUP133, NUP153, NUP155, NUP160, NUP205, NUP210, NUP214, NUP35, NUP37, NUP42, NUP50, NUP54, NUP58, NUP62, NUP85, NUP88, NUP93, NUP98, NUSAP1, NXF1, OAS1, OAS2, OCIAD1, OCRL, ODF2, OLA1, ORC2, ORC3, ORC5, OSBPL3, OSBPL6, OSBPL7, OSBPL8, PA2G4, PABPC1, PABPC4, PABPN1, PAF1, PAICS, PAK1IP1, PAM16, PARN, PARP1, PARP14, PARP2, PAX5, PAXBP1, PBRM1, PCBP1, PCBP2, PCBP3, PCF11, PCNA, PDCD10, PDCD11, PDCD2, PDF, PDIA5, PDLIM7, PDS5A, PDS5B, PELP1, PES1, PEX11B, PGAM5, PHB1, PHB2, PHF14, PHF2, PHF3, PHF5A, PHF6, PHGDH, PHIP, PI4K2A, PIAS1, PIAS2, PICALM, PIGS, PINX1, PIP, PIP4K2A, PIP4K2B, PIP4K2C, PKM, PLEK, PLEKHA2, PLEKHF1, PLEKHF2, PLGRKT, PLRG1, PMS1, PMS2, PNN, PNO1, PNPLA4, POGZ, POLB, POLD3, POLDIP3, POLG, POLG2, POLR1A, POLR1B, POLR1C, POLR1D, POLR1E, POLR1F, POLR1G, POLR2A, POLR2B, POLR2C, POLR2E, POLR2H, POLRMT, POM121C, POMGNT2, POP1, POTEE, POU2F1, POU2F2, PPAN, PPIA, PPIB, PPIG, PPIH, PPIL1, PPIP5K2, PPP1CA, PPP1CB, PPP1CC, PPP1R10, PPP2R5C, PQBP1, PRC1, PRDM2, PRDX1, PRDX2, PREB, PRICKLE2, PRKDC, PRP4K, PRPF19, PRPF3, PRPF31, PRPF38A, PRPF38B, PRPF4, PRPF40A, PRPF6, PRPF8, PRPS1, PRXL2A, PSD4, PSIP1, PSMC3, PSMD1, PSMD3, PSME3, PSPC1, PTBP1, PTBP2, PTBP3, PTGES2, PTPMT1, PTPN6, PTRH2, PUF60, PUM2, PUM3, PURA, PWP1, PWP2, PXK, PYCR1, PYCR2, QKI, QPCTL, QRICH1, RAB11FIP1, RAB14, RAB1B, RAC2, RACGAP1, RACK1, RAD21, RAD50, RAD51AP1, RAE1, RALA, RALGAPB, RALY, RAN, RANBP2, RAP1A, RAP1B, RAVER1, RBBP4, RBBP5, RBBP6, RBBP7, RBM10, RBM14, RBM15, RBM15B, RBM17, RBM22, RBM23, RBM25, RBM28, RBM3, RBM39, RBM4, RBM42, RBM45, RBM6, RBM8A, RBMX, RBMX2, RBPJ, RCC1, RCC2, RCL1, RCOR1, RECQL, REL, RELA, RELB, RETSAT, REXO4, REXO5, RFC1, RFC2, RFC3, RFC4, RFC5, RFX5, RGPD4, RHOA, RHOG, RIF1, RING1, RMND1, RNF169, RNF2, RNPS1, RO60, RP1, RP9, RPA1, RPA2, RPAP3, RPF2, RPL10, RPL10A, RPL11, RPL12, RPL13, RPL13A, RPL14, RPL15, RPL17, RPL18, RPL18A, RPL19, RPL21, RPL22, RPL23, RPL23A, RPL24, RPL26, RPL26L1, RPL27, RPL27A, RPL28, RPL29, RPL3, RPL30, RPL31, RPL32, RPL34, RPL35, RPL35A, RPL36, RPL36A, RPL37A, RPL38, RPL4, RPL5, RPL6, RPL7, RPL7A, RPL7L1, RPL8, RPLP0, RPLP1, RPLP2, RPN1, RPN2, RPRD1A, RPRD2, RPS10, RPS11, RPS12, RPS13, RPS14, RPS15, RPS15A, RPS16, RPS17, RPS18, RPS19, RPS2, RPS20, RPS23, RPS24, RPS25, RPS26, RPS27, RPS27A, RPS29, RPS3, RPS3A, RPS4X, RPS5, RPS6, RPS6KB2, RPS7, RPS8, RPS9, RPSA, RPUSD3, RPUSD4, RRBP1, RREB1, RRP1, RRP12, RRP15, RRP1B, RRP36, RRP7A, RRP8, RRP9, RRS1, RSBN1L, RSF1, RSL1D1, RSL24D1, RSRC1, RSRC2, RSU1, RTCB, RTF2, RTRAF, RUNX3, RUVBL1, RUVBL2, RXRA, RYBP, S100A7, S100A8, S100A9, SAFB, SAFB2, SAMD1, SAMM50, SAP130, SAP18, SAP30, SAP30BP, SART1, SBF1, SBNO1, SCAF1, SCAF4, SCAF8, SCAI, SCCPDH, SCFD1, SCYL1, SDAD1, SDCBP, SDHA, SDHB, SEC11A, SEC11C, SEC13, SEC22B, SEC61B, SEC62, SEC63, SELENOH, SEMA4A, SEMA7A, SENP2, SEPTIN1, SEPTIN11, SEPTIN2, SEPTIN6, SEPTIN7, SEPTIN9, SERBP1, SERPINB12, SF1, SF3A1, SF3A2, SF3A3, SF3B1, SF3B2, SF3B3, SF3B4, SF3B6, SFPQ, SFSWAP, SFXN1, SFXN3, SGF29, SGPL1, SH3BP1, SH3KBP1, SHMT2, SHOC2, SIGLEC10, SIN3A, SIRT7, SKIC3, SKIC8, SKP1, SLC25A1, SLC25A10, SLC25A11, SLC25A12, SLC25A13, SLC25A3, SLC25A5, SLC25A6, SLC3A2, SLFN11, SLTM, SMAD3, SMAD5, SMARCA2, SMARCA4, SMARCA5, SMARCB1, SMARCC1, SMARCC2, SMARCD2, SMARCE1, SMC1A, SMC2, SMC3, SMC4, SMC5, SMC6, SMCHD1, SMPD4, SMU1, SNAP23, SND1, SNIP1, SNRNP200, SNRNP27, SNRNP40, SNRNP70, SNRPA, SNRPA1, SNRPB, SNRPD1, SNRPD2, SNRPD3, SNRPE, SNRPF, SNU13, SNW1, SNX8, SON, SOX5, SP1, SP110, SP140, SP3, SP4, SPATS2L, SPCS2, SPCS3, SPECC1, SPI1, SPIB, SPOUT1, SPTAN1, SPTBN1, SPTBN2, SPTY2D1, SQLE, SRBD1, SRCAP, SREK1, SREK1IP1, SRP14, SRP54, SRP68, SRP72, SRP9, SRPK1, SRPRA, SRPRB, SRRM1, SRRM2, SRRT, SRSF1, SRSF10, SRSF11, SRSF2, SRSF3, SRSF4, SRSF5, SRSF6, SRSF7, SRSF9, SSBP1, SSR1, SSR4, SSRP1, STAG1, STAG2, STAT1, STAT3, STAU1, STEEP1, STIM1, STK10, STK26, STOM, STOML2, STRBP, STX12, STX17, STX18, STXBP3, SUB1, SUGP2, SUN1, SUN2, SUPT16H, SUPT5H, SUPT6H, SURF1, SURF6, SUV39H1, SUZ12, SYMPK, SYNCRIP, SYNE2, SYNE3, TADA3, TAF15, TAF2, TAF3, TAF6, TAF8, TAF9, TAOK1, TAOK3, TAPBP, TARDBP, TARS1, TASOR, TASP1, TBC1D10B, TBC1D10C, TBL2, TBL3, TBP, TCEA1, TCERG1, TCF20, TCOF1, TCP1, TEC, TEFM, TENT4B, TERF2, TERF2IP, TEX10, TFAM, TFAP4, TFB1M, TFB2M, TFCP2, TFEB, TFRC, THAP11, THOC2, THOC5, THOC6, THRAP3, THYN1, TIAL1, TIMM44, TIPE1, TK1, TLK1, TMA16, TMCO1, TMED10, TMED9, TMEM126A, TMEM214, TMEM33, TMEM43, TMEM97, TMOD1, TMOD3, TMPO, TMX1, TMX2, TNFAIP8, TNIK, TNPO3, TOE1, TOMM22, TOMM40, TOMM70, TOP1, TOP2A, TOP2B, TOR1AIP1, TOX4, TP53BP1, TPM3, TPM4, TPX2, TRA2A, TRA2B, TRAF1, TRAF3IP3, TREX1, TRIM22, TRIM28, TRIP12, TRMT10C, TRMT1L, TRPT1, TSLIG3A, TSLIG3B, TSR1, TSR3, TTF1, TTF2, TTN, TUBA1C, TUBA4A, TUBB, TUBB4B, TUBB6, TUBB8, TUBG1, TUBGCP2, TUBGCP3, TUFM, TWNK, TXLNA, TXLNG, U2AF1, U2AF1L4, U2AF2, U2SURP, UACA, UBAP2L, UBN2, UBP1, UBTF, UFL1, UHRF1, UIMC1, UPF1, UPF2, UPF3B, UQCR10, UQCRC1, UQCRC2, UQCRH, URB1, URB2, USF1, USP10, USP12, USP3, USP36, USP39, USP48, USP6NL, USP7, UTP11, UTP14A, UTP15, UTP18, UTP20, UTP23, UTP3, UTP4, UTP6, UXS1, VAMP7, VAMP8, VAPA, VAPB, VARS1, VDAC1, VDAC2, VDAC3, VIM, VIRMA, VPS45, VPS51, VRK1, VRK3, VTI1B, WAPL, WASF2, WBP11, WDR12, WDR18, WDR20, WDR3, WDR36, WDR37, WDR43, WDR46, WDR48, WDR5, WDR74, WDR75, WDR82, WIZ, XAB2, XPC, XPO1, XPO5, XRCC1, XRCC5, XRCC6, XRN2, YAF2, YBX1, YBX3, YME1L1, YTHDF2, YTHDF3, YWHAB, YWHAE, YWHAQ, YWHAZ, YY1, YY2, ZBTB35, ZBTB7A, ZC3H11A, ZC3H13, ZC3H14, ZC3H15, ZC3H18, ZCCHC17, ZCCHC8, ZCCHC9, ZCRB1, ZFP91, ZFR, ZMYND8, ZNF143, ZNF148, ZNF207, ZNF22, ZNF280C, ZNF281, ZNF326, ZNF346, ZNF512, ZNF638, ZNF687, ZNF691, ZNF787, ZRANB2, ZW10
Column: mmc2.xlsx-Sheet1-Unnamed_2

Paper: PMC11999274
